Paper: PMC3723819
Gene lists read by software from the paper's tables and supplementary files (Rummagene). Names were converted to human gene symbols, whatever the organism studied; row order is not kept.

Column: pone.0067541.s008.docx-0-Human_genes
Caption: T transcripts. The primer sequences and probe numbers for each gene are shown in **Table S2**  Lists of PCR primers for detection of human gene expression. Afp, α-fetoprotein alpha; COMT, catechol-O-methyltransferase; CXCR4, chemokine (C-X-C motif) receptor 4; CYP, cytochrome P450; EPHX1, epoxide hydrolase 1, microsomal (xenobiotic); FMO5, flavin containing monooxygenase 5; GSC, goosecoid homeobox; hHex, hematopoietically expressed homeobox; HNF, hepatocyte nuclear factor; HPRT1, hypoxanthine phosphoribosyltransferase 1; MAO, monoamine oxidase; MIXL1, Mix paired-like homeobox; ONECUT1, one cut homeobox 1; Sox17, SRY-box containing gene 17; SULT1A1, sulfotransferase family, cytosolic, 1A, phenol-preferring, member1.(DOCX)  Click here for additional data file
Genes (17): AFP COMT CXCR4 CYP3A4 CYP3A7 CYP7A1 EPHX1 FMO5 GSC HPRT1 MAOA MAOB MIXL1 ONECUT1 SULT1A1 SULT1A2 TBXT
